Paper: PMC11445535 (part 4 of 4)
Gene lists read by software from the paper's tables and supplementary files (Rummagene). Names were converted to human gene symbols, whatever the organism studied; row order is not kept.

Column: 41467_2024_52888_MOESM5_ESM.xlsx-Supplementary_table_3-Unnamed_7
Genes (2130): A2M, AAK1, ABCA1, ABCB4, ABCC3, ABCC5, ABCD1, ABCD3, ABCG1, ABHD10, ABHD11, ABHD17A, ABHD17B, ABHD3, ABHD6, ABITRAM, ABL1, ACAD8, ACADVL, ACAP2, ACE, ACOT7, ACP5, ACP6, ACSF2, ACSL3, ACSM5, ACTMAP, ACYP1, ADA2, ADAM10, ADAM12, ADAM15, ADAP1, ADAP2, ADAT1, ADCK2, ADCY3, ADCY7, ADCY9, ADH5, ADI1, ADIPOR1, ADISSP, ADK, ADNP, ADO, ADORA3, ADSS2, AFG3L2, AGA, AGO1, AGPAT1, AGPAT4, AGTPBP1, AHCY, AHNAK, AHR, AIFM1, AIMP1, AKAP1, AKAP10, AKAP11, AKAP13, AKR1A1, AKR1B1, AKR7A2, AKT1, ALAD, ALDH1A1, ALDH3B1, ALDH4A1, ALDH5A1, ALDH7A1, ALDH9A1, ALG13, ALMS1, ALOX15, ALOX5, ALOX5AP, AMMECR1, AMPD2, AMT, AMZ2, ANAPC13, ANAPC15, ANAPC5, ANGEL1, ANKFY1, ANKRA2, ANKRD11, ANKRD12, ANKRD36B, ANKRD6, ANKS1A, ANP32A, ANXA4, ANXA6, AOAH, AP1AR, AP1B1, AP1S2, AP2A2, AP2B1, AP2M1, AP2S1, AP3S1, AP5M1, APAF1, APBB1IP, APEH, APH1B, APLP2, APMAP, APOBR, APOC1, APOOL, APPL1, APPL2, APRT, ARB2A, ARFIP1, ARHGAP10, ARHGAP17, ARHGAP19, ARHGAP25, ARHGAP26, ARHGAP4, ARHGAP6, ARHGDIB, ARHGEF18, ARHGEF40, ARHGEF9, ARID3A, ARID4A, ARL1, ARL2, ARL3, ARL4C, ARL6IP1, ARL6IP4, ARMCX5, ARPC1B, ASAP1, ASB1, ASB13, ASF1A, ASPH, ASRGL1, ASTE1, ASXL2, ATF1, ATG14, ATG2A, ATG7, ATM, ATP10D, ATP11B, ATP1B1, ATP2B1, ATP5IF1, ATP5MC1, ATP5MC3, ATP5ME, ATP5MG, ATP5MJ, ATP5PB, ATP5PD, ATP5PO, ATP6AP1, ATP6V0A1, ATP6V0B, ATP6V0C, ATP6V0E2, ATP6V1B2, ATP6V1D, ATP8B4, ATRAID, ATRN, ATXN1, ATXN10, ATXN2, AUH, AVPI1, AZU1, BACE1, BACE2, BAD, BAG3, BAG5, BAG6, BAIAP2, BBLN, BBS1, BBS10, BBS4, BCAP31, BCAR3, BCKDHA, BCKDHB, BCKDK, BDH1, BDH2, BEX3, BEX4, BHLHE41, BICD2, BICRAL, BIN1, BIN2, BLCAP, BLNK, BLTP3B, BLVRB, BMP2K, BNIP2, BNIP3L, BPTF, BRCC3, BRD3, BRD3OS, BRPF1, BRWD1, BSDC1, BSG, BST1, BTBD1, BTBD18, BTBD2, BTF3, BTG2, BTK, C1QA, C1orf174, C1orf54, C2CD2, C2CD2L, C2CD5, C2orf68, C3, C5, C5AR1, C8orf33, CA2, CAB39, CACNA2D3, CACYBP, CALCOCO1, CALCRL, CALHM2, CALML4, CALR, CAMK1, CAMK1D, CAMLG, CAPN2, CAPN3, CAPN7, CAPRIN2, CAPZB, CARD8, CARF, CASD1, CAT, CBFA2T3, CBFB, CBR4, CBX1, CBX7, CBY1, CCDC106, CCDC22, CCDC28A, CCDC47, CCDC69, CCDC91, CCDC93, CCL13, CCL17, CCL18, CCL2, CCL22, CCL23, CCL24, CCNG2, CCNH, CCNI, CCP110, CCR1, CCS, CCT6B, CD101, CD14, CD163, CD180, CD1C, CD209, CD226, CD28, CD300A, CD320, CD33, CD36, CD37, CD4, CD55, CD72, CD84, CD86, CD9, CD93, CD99, CDC23, CDC37L1, CDC40, CDC42EP3, CDIPT, CDK13, CDK2AP1, CDK5, CDK5RAP3, CDKN1B, CDKN2AIP, CDR2L, CEBPA, CEBPD, CELF1, CELF2, CEMIP2, CENPC, CENPU, CEP57, CEP63, CEP68, CEPT1, CERK, CERS2, CERT1, CETN2, CETN3, CFAP20, CFDP1, CFP, CHCHD7, CHMP1B, CHMP2A, CHMP2B, CHN2, CHPT1, CHST15, CHST7, CIAO1, CIB1, CIDEB, CIITA, CISD1, CISH, CITED2, CIZ1, CKAP2, CKLF, CKS2, CLASP2, CLCN5, CLEC10A, CLEC11A, CLEC1A, CLEC2B, CLEC4A, CLEC7A, CLIC2, CLIP4, CLMN, CLN3, CLN8, CLOCK, CLSTN1, CLTC, CMC4, CMPK1, CNBP, CNIH1, CNIH3, CNNM3, CNOT2, CNOT3, CNOT7, CNOT8, CNPY2, CNPY3, COG5, COL8A2, COLEC12, COLGALT1, COMMD10, COMMD3, COPS5, COPS6, COPZ1, COQ2, COQ8A, COQ9, CORO1A, CORO7, COTL1, COX11, COX15, COX4I1, COX5A, COX5B, COX6B1, COX7A2L, COX7B, COX8A, COXFA4, CPB1, CPD, CPEB3, CPM, CPNE3, CPOX, CPPED1, CPQ, CPT1A, CPVL, CR1, CRBN, CREB3L2, CREBL2, CRELD1, CRHBP, CRNKL1, CRTAP, CRTC3, CRY1, CRYL1, CRYZ, CRYZL1, CSAD, CSE1L, CSF1R, CSF2RA, CSGALNACT2, CSK, CSNK2A2, CSNK2B, CST3, CTBP2, CTBS, CTCF, CTDNEP1, CTDSP1, CTDSPL, CTNNAL1, CTNNBIP1, CTNS, CTSA, CTSC, CTSD, CTSF, CUL3, CUL4B, CUL5, CUTA, CUTC, CXCR4, CYB5R1, CYBRD1, CYFIP1, CYP1B1, CYP27A1, CYSLTR1, CYTH4, DAAM1, DACT1, DAD1, DAGLA, DAP, DAPK1, DBF4, DBP, DCAF10, DCAF16, DCAF7, DCLRE1B, DCP2, DCSTAMP, DCTN3, DCUN1D4, DCXR, DDB2, DDOST, DDX18, DDX19A, DDX41, DDX46, DEF6, DEGS1, DELE1, DENND4B, DENND4C, DEPTOR, DERA, DET1, DGAT1, DGKZ, DGLUCY, DHRS1, DHRS11, DHRS3, DHRS7, DHRS9, DHX29, DHX32, DHX35, DHX40, DIP2C, DLST, DMXL1, DMXL2, DNAAF2, DNAAF5, DNAJB1, DNAJC9, DNAL4, DNASE1L1, DNASE2, DNM1, DNM3, DNMBP, DNMT1, DNPH1, DOCK10, DOCK2, DOK1, DOK2, DOK3, DOP1B, DPAGT1, DPEP2, DPH5, DPM3, DPP8, DPY19L1, DPYD, DRC9, DTWD1, DUS4L, DUSP3, DUSP6, DUSP7, DVL1, DYRK2, DYRK4, DYSF, EAPP, ECHS1, ECI1, ECI2, ECM1, EFHC1, EFHD2, EGR2, EHMT2, EIF1B, EIF2D, EIF3D, EIF3F, EIF3G, EIF3K, EIF3L, EIF4B, EIF4EBP1, EIF4G3, ELANE, ELMO1, ELOB, ELP5, EMC1, ENDOG, ENG, ENGASE, ENOSF1, ENTR1, EOGT, EP300, EPAS1, EPB41L2, EPHX1, EPOR, EPS15, EPS8, ERCC1, ERCC5, ERF, ERGIC2, ERI2, ERLIN2, ERP29, ESYT1, ETFB, ETHE1, ETS2, EVA1B, EVI2A, EVI2B, EVL, EXOC1, EXOC3, EXOSC5, F13A1, F8, FABP3, FABP4, FABP5, FAF1, FAH, FAHD2A, FAM120A, FAM131A, FAM13A, FAM168A, FAM168B, FAM193A, FAM20B, FAM216A, FAM50B, FAM8A1, FAR2, FARP1, FAU, FAXDC2, FBP1, FBXL18, FBXL5, FBXO11, FBXO21, FBXO28, FBXO3, FBXO34, FBXO42, FBXW2, FCER1A, FCER2, FCF1, FCGBP, FCGR2A, FCGR2B, FCGR2C, FCGR3B, FCGRT, FCHO1, FCN1, FDXR, FECH, FEM1B, FERRY3, FES, FEZ2, FGL2, FHIT, FIG4, FIS1, FKBP15, FKBP2, FKBP9, FKTN, FLI1, FMO4, FN1, FN3KRP, FOCAD, FOLR2, FOS, FOXRED2, FPGT, FPR3, FRAT1, FRAT2, FRMD4A, FRMD4B, FRY, FRYL, FTL, FUCA1, FURIN, FXN, FXYD5, FZD2, FZD3, FZD7, FZR1, G6PD, GAA, GAB2, GABARAP, GABARAPL1, GABARAPL2, GALC, GALNT1, GANAB, GAPVD1, GAR1, GARRE1, GAS6, GAS7, GASK1B, GATAD1, GATD3, GATM, GCHFR, GCLC, GCNT1, GDE1, GEMIN4, GET1, GFOD1, GFRA2, GGA2, GGA3, GGCX, GIT2, GLA, GLB1L, GLCE, GLG1, GLIPR1, GLRX5, GLT8D1, GLUD1, GMCL1, GMFG, GMPR2, GNAI2, GNAQ, GNAS, GNG7, GNPDA1, GOLGA3, GOLGA8N, GOLGB1, GOLPH3L, GON4L, GOT1, GPAA1, GPATCH8, GPBP1L1, GPD1L, GPNMB, GPR183, GPR35, GPR65, GPX3, GPX4, GRAMD4, GRHPR, GRK6, GRN, GSAP, GSE1, GSN, GSTM1, GSTM2, GSTM4, GSTP1, GSTT1, GTF2A2, GTF2F1, GUF1, GUSB, H2AJ, HACD1, HACD2, HACD3, HACL2, HADH, HADHA, HADHB, HAGH, HAT1, HCCS, HCFC1R1, HDAC3, HDAC5, HDAC9, HEATR3, HEBP1, HECA, HELZ, HEMK1, HERC1, HERC2, HERPUD1, HEXA, HEXB, HGSNAT, HHEX, HIP1, HLA-DMA, HLA-DMB, HLA-DOA, HLA-DPB1, HLA-E, HLTF, HMBOX1, HMG20A, HMG20B, HMGB1, HMGB2, HMGN2, HMGXB4, HMOX1, HNRNPA0, HNRNPA3, HOMER2, HOMER3, HOPX, HPCAL1, HPS1, HPS4, HRH1, HS2ST1, HS3ST1, HS3ST2, HSBP1, HSD17B11, HSD17B4, HSD17B8, HSDL2, HSF2, HSP90B1, HSPA4, HSPA5, HSPBAP1, HSPH1, HTR2B, HTRA1, HTT, IARS1, IDE, IDH1, IDH2, IDH3G, IDUA, IFFO1, IFNGR1, IFT20, IFT27, IFT52, IFT57, IFT74, IFT81, IFT88, IGBP1, IGF1, IGSF6, IKBKB, IL11RA, IL13RA1, IL16, IL17RB, IL18, IL1R1, IL1R2, IMPA2, IMPACT, IMPDH1, ING2, ING3, INPP1, INPP4A, INPP5A, INPP5D, INPP5F, INPPL1, INTS8, INTS9, IPCEF1, IQCE, IQCK, IQGAP2, IQSEC1, IRAG2, IRAK1, IRAK3, IRF5, IRS2, ISCU, ITFG1, ITFG2, ITGA4, ITGAE, ITGAL, ITGAM, ITGAX, ITGB2, ITGB3BP, ITGB5, ITM2B, ITM2C, ITPKB, ITPR2, ITPRID2, ITSN2, IVNS1ABP, JADE1, JARID2, JMJD1C, JTB, KAT2A, KAT2B, KATNBL1, KCNAB2, KCNQ1, KCTD12, KCTD3, KCTD5, KDELR1, KDELR2, KDM3A, KDM5D, KDM6B, KDM7A, KIAA0232, KIAA0513, KIAA0753, KIAA0930, KIDINS220, KIF16B, KIZ, KLF11, KLF13, KLF2, KLF4, KLF7, KLHDC2, KLHL12, KLHL20, KLHL21, KLHL7, KMO, KMT5B, KRABD4, KRCC1, KRR1, KRT10, LACTB2, LAIR1, LAMB2, LAMTOR2, LAPTM5, LARP4, LBR, LDB1, LDLRAD4, LEPROTL1, LETMD1, LGALS1, LGALS3, LGALS8, LGMN, LGR4, LHPP, LIAS, LILRB5, LINS1, LIPA, LIPT1, LMAN1, LMBRD1, LMO2, LMO4, LPAR6, LPL, LPXN, LRBA, LRFN4, LRP1, LRPAP1, LRPPRC, LRRC8D, LRRFIP1, LRRK1, LSM14A, LSM4, LSM5, LSM7, LTBP3, LTC4S, LUC7L3, LUZP1, LY86, LY9, LY96, LYL1, LYPD3, LYPLA1, LYRM1, LYRM2, LYSET, LYST, LZTFL1, MACROH2A1, MAD1L1, MAF, MAFB, MAFG, MAGED1, MAGEH1, MALT1, MAN1B1, MAN2A1, MAN2A2, MAN2B1, MAN2B2, MANBA, MAP1LC3B, MAP1LC3C, MAP1S, MAP2K1, MAP2K6, MAP3K1, MAP3K12, MAP3K2, MAP3K3, MAP3K4, MAP3K7, MAP4K1, MAP4K3, MAPK1, MAPK14, MAPK9, MAPKAPK3, MARF1, MAST3, MAT2A, MATK, MAVS, MAZ, MBD4, MBNL2, MBNL3, MBOAT7, MCFD2, MCM2, MCM6, MCOLN1, MCUR1, MDFIC, MDH1, ME1, MEAF6, MECP2, MED23, MED6, MEF2A, MEF2C, MEGF9, MEPCE, MERTK, METTL18, METTL22, METTL9, MFF, MFNG, MFSD1, MFSD12, MGAT1, MGAT4A, MGAT4B, MGMT, MGRN1, MGST2, MGST3, MIA2, MICAL1, MID1IP1, MIEF1, MILR1, MINDY2, MIS18A, MITF, MKKS, MKNK1, MKNK2, MLEC, MLLT10, MLXIP, MMD, MMP2, MMP9, MMUT, MNT, MOAP1, MOCS2, MOSPD1, MPC1, MPC2, MPHOSPH8, MPHOSPH9, MPO, MPP1, MPPE1, MPRIP, MRC1, MRM2, MRPL23, MRPL34, MRPL35, MRPL48, MRPS2, MRS2, MRTFB, MS4A4A, MS4A6A, MSANTD2, MSH2, MSL1, MSL3, MSRA, MSRB2, MTA1, MTCL1, MTCL2, MTDH, MTFR1, MTM1, MTO1, MTSS1, MVB12B, MXI1, MYC, MYCL, MYDGF, MYG1, MYL6B, MYLIP, MYO15B, MYO1F, MYO7A, NAA15, NAA16, NAA50, NAB1, NAB2, NACA, NACC2, NAGA, NAGK, NAGLU, NAGPA, NAIP, NAP1L1, NARS1, NARS2, NASP, NBAS, NBPF1, NBR1, NCAPD2, NCAPD3, NCAPG2, NCAPH, NCF2, NCF4, NCKAP1L, NCOA3, NCOA4, NCOR1, NCOR2, NDC1, NDRG3, NDUFA1, NDUFA10, NDUFA3, NDUFA5, NDUFA6, NDUFA8, NDUFAB1, NDUFAF7, NDUFB1, NDUFB2, NDUFB5, NDUFB6, NDUFB7, NDUFB8, NDUFS3, NDUFS7, NDUFV1, NEB, NEK3, NEK4, NEK9, NEMF, NEU1, NFE2, NFIL3, NFS1, NFYB, NFYC, NIF3L1, NINL, NIPBL, NIPSNAP2, NISCH, NLRP3, NMD3, NME4, NME8, NNT, NOAZFP, NOTCH2, NPAT, NPC1, NPC2, NPEPPS, NPHP4, NPL, NPRL2, NPRL3, NR1D2, NR2C1, NRF1, NRP1, NSA2, NSMAF, NT5C2, NT5DC2, NTAN1, NUBPL, NUCB1, NUCB2, NUDT1, NUDT13, NUDT3, NUMA1, NUP133, NUP214, NUP43, NUP85, NUSAP1, NXPE3, OARD1, OAT, OAZ2, OCEL1, OGT, OLR1, OPN3, ORAI3, OSBPL11, OSBPL1A, OSBPL2, OSBPL8, OSGEP, OSGEPL1, OTUD3, OTULINL, OXA1L, OXR1, P2RX1, P2RY1, P2RY13, P2RY14, P2RY6, P4HTM, PABPN1, PACS2, PACSIN2, PAFAH1B1, PAGR1, PAK1, PALLD, PAN2, PAPSS1, PAPSS2, PARL, PARP8, PAXBP1, PAXIP1, PBLD, PBX3, PBXIP1, PCBD1, PCBP2, PCCA, PCF11, PCK2, PCM1, PCMT1, PCMTD2, PCNT, PCSK5, PCYOX1, PCYOX1L, PDE4A, PDGFB, PDGFC, PDHA1, PDHB, PDIA4, PDIA6, PDK2, PDK4, PDLIM2, PDS5A, PDSS2, PDZD8, PEBP1, PECAM1, PELI2, PEMT, PEPD, PER3, PEX12, PFAS, PFDN5, PGGT1B, PGLS, PGRMC2, PHB2, PHF10, PHF20, PHTF2, PHYH, PI4K2A, PI4KA, PIBF1, PID1, PIGH, PIGK, PIGN, PIGP, PIGT, PIGV, PIK3C2A, PIK3CA, PIK3CD, PIK3IP1, PIK3R1, PIK3R4, PILRA, PINK1, PIP4K2B, PIP5K1B, PIP5K1C, PIPOX, PITRM1, PJA2, PKD2, PKD2L1, PLA2G12A, PLA2G15, PLAU, PLBD1, PLCB2, PLCG2, PLCL2, PLCXD1, PLD3, PLEC, PLEK, PLEKHA1, PLEKHA5, PLEKHB2, PLEKHF2, PLEKHM1, PLEKHO2, PLOD3, PLPBP, PLPP3, PLTP, PLVAP, PLXDC1, PLXDC2, PLXNB2, PLXNC1, PMS1, PMVK, PNMA1, PNPLA6, PNPO, POLD3, POLE3, POLR1D, POLR2E, POLR2J, POM121C, PON2, POP5, POR, POU2F1, PPA2, PPARG, PPFIBP2, PPIB, PPIG, PPIP5K2, PPM1D, PPM1F, PPM1H, PPOX, PPP1CC, PPP1R12A, PPP1R7, PPP2R5C, PPP3CA, PPT1, PPWD1, PRC1, PRCP, PRDX1, PRDX6, PREPL, PRKACA, PRKACB, PRKAR1A, PRKAR2A, PRKCB, PRKCSH, PRKD2, PRKD3, PRKDC, PRKX, PRMT2, PRMT3, PRNP, PROS1, PRPF38B, PRPF40A, PRPF8, PRPS1, PRPSAP2, PRRC2B, PRUNE1, PRUNE2, PSD3, PSENEN, PSIP1, PSMC2, PSME3IP1, PTAFR, PTER, PTGER2, PTGS1, PTOV1, PTPN12, PTPN18, PTPN22, PTPN4, PTPN6, PTPRE, PTPRO, PUM2, PURA, PXN, PYCARD, PYGB, PYGL, PYROXD1, QDPR, QKI, QPCT, QPRT, QSOX1, R3HDM2, RAB11FIP1, RAB11FIP2, RAB22A, RAB32, RAB33A, RAB38, RAB40B, RAB5A, RAB5C, RAC2, RACGAP1, RAD23B, RAD51AP1, RALGAPB, RALGDS, RAMP1, RANBP10, RANBP9, RANGRF, RAP1A, RAP1GAP2, RARA, RASA1, RASA2, RASAL1, RASGRP3, RASL10A, RASSF1, RB1, RB1CC1, RBL2, RBM12B, RBM41, RBM47, RBM8A, RBPJ, RCAN1, RCBTB1, RCBTB2, RCN2, RCOR1, RCOR3, REEP4, RENBP, REPS2, RESF1, RETREG2, RETSAT, REV1, REV3L, REX1BD, RFC3, RFC4, RFC5, RFNG, RFX7, RGCC, RGL2, RGP1, RGS10, RGS19, RHOB, RHOBTB1, RHOQ, RHOT1, RIMS3, RIN2, RIN3, RLIG1, RMI1, RNASE1, RNASE4, RNASE6, RNASEH1, RNASEL, RNASET2, RNF113A, RNF125, RNF13, RNF130, RNF141, RNF146, RNF170, RNF187, RNF19A, RNF2, RNF44, RNFT1, RNH1, RNPEP, RNPEPL1, ROCK2, ROGDI, ROR2, RPA1, RPL11, RPL14, RPL15, RPL18, RPL19, RPL22, RPL24, RPL26L1, RPL27, RPL29, RPL3, RPL30, RPL31, RPL32, RPL34, RPL35A, RPL7, RPLP0, RPN1, RPP14, RPP25, RPRD1A, RPS12, RPS15, RPS15A, RPS18, RPS21, RPS23, RPS3, RPS4X, RPS4Y1, RPS5, RPS6, RPS6KA2, RRAGD, RREB1, RRM1, RSAD1, RSBN1, RSL24D1, RTN1, RTN3, RUBCNL, RUFY2, RUSF1, RWDD3, RXRA, RXRB, S100B, S100PBP, S1PR1, SACS, SAMD4A, SAMM50, SARAF, SASH1, SASH3, SATB1, SATB2, SAXO6, SCAF11, SCAMP1, SCAMP2, SCAMP4, SCAP, SCARB1, SCP2, SCRN1, SCRN3, SDC2, SDC3, SDHAF3, SDHB, SDHC, SDHD, SDR39U1, SEC14L1, SEC16A, SEC22B, SEC24D, SEC31B, SEC62, SEC63, SEL1L, SELENOP, SELENOT, SELL, SELPLG, SENP7, SEPHS1, SEPHS2, SEPTIN6, SERINC1, SERINC3, SERINC5, SERP1, SERPINB6, SERPINF1, SERTAD2, SETD2, SETD3, SF3A3, SF3B1, SFXN3, SGK1, SGMS1, SGPL1, SGPP1, SGSH, SH2B3, SH3BGRL, SH3BGRL3, SH3BP5, SH3GL1, SH3GLB1, SH3GLB2, SH3TC1, SH3YL1, SHC1, SHCBP1, SHLD2, SHPK, SHTN1, SIAH1, SIAH2, SIGIRR, SIGLEC15, SIGLEC7, SIGLEC9, SIK2, SIL1, SIN3B, SIPA1L1, SIPA1L3, SIRT1, SIVA1, SKAP2, SKP2, SLA, SLAMF8, SLBP, SLC12A7, SLC15A2, SLC17A5, SLC17A9, SLC19A2, SLC1A5, SLC20A1, SLC22A5, SLC23A2, SLC24A1, SLC25A11, SLC25A36, SLC25A40, SLC25A5, SLC25A6, SLC26A2, SLC27A3, SLC29A1, SLC29A3, SLC2A3, SLC2A9, SLC30A5, SLC30A9, SLC31A1, SLC35A2, SLC36A1, SLC37A4, SLC38A10, SLC38A2, SLC38A6, SLC38A7, SLC46A3, SLC47A1, SLC48A1, SLC5A3, SLC66A2, SLC67A1, SLC6A6, SLC7A7, SLC7A8, SLC9A6, SLC9D1, SLCO2B1, SLF2, SLK, SLTM, SMAP1, SMARCD3, SMC2, SMC4, SMIM8, SMN1, SMOX, SMPDL3A, SMYD3, SNCA, SND1, SNRNP25, SNTB1, SNU13, SNX1, SNX13, SNX2, SNX24, SNX5, SORBS3, SORL1, SOS2, SOWAHC, SP3, SPAG16, SPARC, SPAST, SPATA7, SPIN1, SPINT2, SPOP, SPTSSA, SREBF1, SREK1IP1, SRGAP3, SRP72, SRPK2, SRPRB, SRPX, SRSF11, SS18L1, SSBP2, SSR2, SSR3, ST3GAL6, ST6GAL1, ST8SIA4, STAB1, STAG3, STAM, STARD13, STARD3, STAU2, STK10, STK16, STK38, STK38L, STK39, STMN1, STS, STX10, STX3, STX7, STX8, STYXL1, SUCLG2, SULT1A1, SULT1A2, SUOX, SUPT7L, SURF1, SVIL, SYF2, SYK, SYNE1, SYNJ1, SYNJ2, SYNRG, SYPL1, SYT17, TACC1, TACC3, TAGLN, TARBP1, TASL, TBC1D12, TBC1D15, TBC1D16, TBC1D17, TBC1D2, TBC1D22A, TBC1D31, TBC1D4, TBC1D5, TBC1D9B, TBL1XR1, TBXAS1, TCEA2, TCFL5, TCTN1, TDP1, TDRD3, TECR, TENT5A, TERF2, TET3, TEX10, TEX2, TEX261, TFAM, TFCP2, TGFBI, TGFBR2, THADA, THAP12, THBD, THTPA, THUMPD1, THYN1, TIAL1, TIMM13, TIMM9, TIMP2, TK2, TKT, TLE4, TLN1, TLR4, TLR5, TM2D1, TM6SF1, TM7SF3, TM9SF1, TM9SF2, TM9SF3, TMC6, TMCO1, TMCO6, TMEM109, TMEM123, TMEM134, TMEM144, TMEM147, TMEM14A, TMEM14B, TMEM160, TMEM168, TMEM230, TMEM243, TMEM258, TMEM267, TMEM51, TMEM59, TMEM80, TMF1, TMT1A, TNFRSF11A, TNFRSF14, TNFRSF1A, TNFRSF21, TNFSF13, TNIK, TNKS, TOB1, TOGARAM1, TOMM20, TOP2B, TOPBP1, TOPORS, TOR1AIP1, TOR3A, TPCN1, TPD52L2, TPK1, TPP1, TPP2, TPRA1, TPRKB, TPST2, TRAF3IP3, TRAF5, TRAM2, TRAPPC13, TRAPPC2L, TRAPPC6A, TRAPPC8, TREM2, TRIM23, TRIM27, TRIM32, TRIM36, TRIM52, TRIM8, TRIO, TRIT1, TRMT1L, TRMT5, TRPM2, TRPS1, TSC1, TSEN2, TSNAX, TSPAN15, TSPAN4, TSPAN7, TSPO, TSPYL4, TSPYL5, TST, TTC13, TTLL12, TTLL4, TUBA1A, TUBGCP3, TUFM, TULP4, TXK, TXN2, TXNIP, TXNRD1, TYROBP, TZMP1, UAP1L1, UBA52, UBAC1, UBAP2L, UBE2E3, UBE2G1, UBE2I, UBE2J1, UBE2L3, UBE2M, UBE2W, UBE3A, UBE3B, UBE4A, UBE4B, UBL3, UBL4A, UBR7, UBXN7, UCKL1, UCP2, UFL1, UFSP2, UNC119B, UPF3A, UQCR10, UQCR11, UQCRB, UQCRC1, UQCRC2, UQCRQ, UROD, UROS, USF2, USP1, USP3, USP36, USP7, USP9Y, USPL1, UTRN, VAMP4, VAMP7, VASH1, VASP, VAT1, VAV1, VAV3, VEGFB, VKORC1, VNN1, VPS13B, VPS13D, VPS28, VPS37A, VPS37B, VPS8, VSIG4, WAS, WASHC4, WBP1L, WDFY3, WDR12, WDR26, WDR37, WDR41, WDR7, WDR70, WDR83OS, WDR91, WFS1, WIPF1, WIPI1, WIPI2, WLS, WNT5B, WWC3, WWP1, WWP2, XPA, XPO6, XPO7, XPOT, XRCC1, XYLT1, YIPF4, YIPF5, YLPM1, YY1, ZBED1, ZBED5, ZBTB1, ZBTB11, ZBTB14, ZBTB20, ZBTB25, ZBTB3, ZBTB48, ZC3HAV1, ZCCHC14, ZDHHC7, ZFAND5, ZFHX3, ZFP36L2, ZFP64, ZFYVE16, ZFYVE21, ZKSCAN1, ZKSCAN4, ZMAT3, ZMIZ1, ZMYM1, ZMYM2, ZMYND11, ZNF106, ZNF112, ZNF12, ZNF124, ZNF134, ZNF148, ZNF174, ZNF180, ZNF185, ZNF211, ZNF217, ZNF232, ZNF264, ZNF266, ZNF268, ZNF274, ZNF3, ZNF302, ZNF304, ZNF318, ZNF32, ZNF329, ZNF331, ZNF34, ZNF395, ZNF443, ZNF45, ZNF516, ZNF529, ZNF551, ZNF573, ZNF586, ZNF587, ZNF589, ZNF609, ZNF623, ZNF652, ZNF83, ZNF84, ZNF85, ZNF91, ZNHIT1, ZSCAN26, ZSCAN5A, ZWILCH, ZWINT

Column: 41467_2024_52888_MOESM5_ESM.xlsx-Supplementary_table_3-Unnamed_8
Genes (350): A2M, ABCA1, ABCC5, ABCG1, ABHD17A, ABL1, ACP5, ACSM5, ADA2, ADCY3, ADCY9, AGPAT4, AKAP11, AKR1B1, ALDH1A1, ALDH5A1, ALG13, AMT, AMZ2, ANGEL1, ANKRD36B, ANKRD6, AOAH, APMAP, APOC1, ARHGAP17, ARHGAP25, ARHGEF18, ARL4C, ASRGL1, ATG14, ATM, ATRAID, AUH, AZU1, BBS4, BDH2, BHLHE41, BNIP3L, BPTF, BTBD18, BTBD2, C1QA, C3, CAPRIN2, CAT, CBR4, CBX7, CCDC106, CCDC28A, CCL18, CCNG2, CD180, CD4, CD86, CEBPD, CEP57, CERT1, CHN2, CHPT1, CLEC2B, CLIC2, CLIP4, CNNM3, COL8A2, COX11, CPB1, CPM, CPVL, CR1, CRBN, CREB3L2, CREBL2, CRHBP, CRTAP, CRYL1, CSNK2A2, CST3, CTBS, CTDSPL, CTSA, CTSC, CTSD, CTSF, CYB5R1, CYBRD1, DACT1, DAPK1, DBP, DCSTAMP, DEGS1, DENND4C, DHRS3, DHRS9, DIP2C, DMXL1, DNASE2, DNM3, DOP1B, DPEP2, EFHC1, EIF2D, ELANE, ENTR1, EPB41L2, EPHX1, EVA1B, F8, FABP3, FABP4, FAM13A, FAM8A1, FAXDC2, FBXW2, FCGR2A, FCGR2B, FCGR2C, FEM1B, FEZ2, FHIT, FKBP9, FOLR2, FOXRED2, FRMD4A, FXYD5, FZD2, GAA, GALC, GAS6, GATAD1, GCHFR, GDE1, GFRA2, GLCE, GNG7, GPNMB, GPX3, GRN, GUSB, HACD3, HEBP1, HEXA, HEXB, HLA-DMA, HLA-DMB, HLA-E, HRH1, HS2ST1, HS3ST2, HSD17B11, HSD17B8, HSDL2, HSPA4, HTR2B, IDUA, IGF1, IL11RA, IQCK, IQGAP2, IRAG2, IRS2, ISCU, ITGB5, ITM2B, IVNS1ABP, KCTD12, KDM3A, KIAA0930, KIZ, KLF7, KLHDC2, KLHL21, LACTB2, LAMB2, LDB1, LGALS8, LGR4, LIAS, LIPA, LIPT1, LMBRD1, LPL, LRP1, LRPAP1, LRRC8D, LTBP3, LTC4S, LY9, LZTFL1, MAGEH1, MANBA, MAP3K12, MAT2A, MCOLN1, ME1, MGAT1, MICAL1, MITF, MMP2, MOSPD1, MPC2, MPO, MPPE1, MS4A6A, MXI1, MYLIP, NAGK, NAGLU, NBPF1, NEB, NINL, NME8, NR1D2, NR2C1, OARD1, ORAI3, OSBPL1A, P2RY13, PARP8, PBLD, PBXIP1, PCYOX1, PDGFC, PDK2, PDK4, PEBP1, PER3, PHYH, PIGT, PIK3CD, PIK3IP1, PIK3R1, PINK1, PIPOX, PKD2L1, PLA2G15, PLCL2, PLCXD1, PLD3, PLEKHA1, PLPP3, PLTP, PLXDC1, PLXDC2, PLXNC1, PPFIBP2, PPIG, PPM1H, PPP2R5C, PRCP, PRKAR2A, PRKCSH, PRNP, PROS1, PTER, RAB38, RANBP10, RASL10A, RHOBTB1, RNASE6, RNASET2, RNF13, RNF130, RPL31, RPP25, RPS6KA2, RRAGD, S100PBP, S1PR1, SAMD4A, SCAMP1, SCARB1, SDC3, SDR39U1, SEC14L1, SEC31B, SEPHS2, SERPINF1, SH3GLB2, SH3YL1, SIGLEC15, SIPA1L1, SIRT1, SLC17A5, SLC19A2, SLC25A36, SLC29A1, SLC29A3, SLC46A3, SLC47A1, SLC5A3, SLCO2B1, SMARCD3, SMN1, SMPDL3A, SNX5, SORBS3, SPARC, SPATA7, SPIN1, SPINT2, SREBF1, SRGAP3, SRPK2, SRPX, STAM, STARD13, STMN1, STX7, SYK, TASL, TBC1D15, TBC1D22A, TBC1D5, TCEA2, TCTN1, TDRD3, TENT5A, TEX2, THADA, THUMPD1, TIMP2, TK2, TKT, TLR4, TLR5, TM7SF3, TMEM144, TMT1A, TNFRSF14, TOMM20, TOR1AIP1, TPRA1, TRIM32, TSPAN4, TXK, VEGFB, VPS8, WASHC4, WDR91, WWP1, ZBTB20, ZCCHC14, ZFYVE16, ZMYND11, ZNF331, ZNF395, ZNF573, ZNF589, ZNF91

Column: 41467_2024_52888_MOESM8_ESM.xlsx-Sheet1-Unnamed_3
Genes (965): AARS1, ABCE1, ABCF1, ABCF2, ABCF3, ABHD12, ACADVL, ACAT2, ACOT7, ACSL1, ACSL3, ACTG1, ACTN1, ACTN4, ACTR1A, ACTR2, ACTR3, ADAM10, ADAM23, ADH5, ADSL, ADSS2, AFG2B, AFG3L2, AGPS, AHCY, AHNAK, AHSA1, AHSG, AIFM1, AIMP1, AIP, AK1, AK2, AK3, AKAP12, AKR1B1, AKR1D1, ALB, ALDH18A1, ALDH1B1, ALDH7A1, ALDH9A1, ALDOC, ALYREF, ANAPC7, ANP32A, ANP32B, ANP32E, ANXA1, ANXA11, ANXA6, ANXA7, AP1G1, AP2M1, AP3B1, AP3D1, APEH, APEX1, APMAP, APRT, ARAP3, ARF4, ARFGAP1, ARFIP1, ARHGAP1, ARHGAP28, ARHGEF2, ARIH1, ARIH2, ARL1, ARL6IP5, ARPC1B, ARPC2, ARPC5, ASNS, ASPH, ATAD1, ATL3, ATP1A1, ATP1B3, ATP2A2, ATP5F1C, ATP5MG, ATP5MK, ATP5PD, ATP5PO, ATP6V1A, ATXN10, BAG2, BAX, BCAP31, BCCIP, BCLAF1, BLMH, BLVRA, BTF3, BUB3, BYSL, BZW2, C10orf90, C1QBP, CACYBP, CAD, CALU, CAND1, CANX, CAP1, CAPN1, CAPN2, CAPNS1, CAPRIN1, CAPS, CAPZA1, CAPZA2, CAPZB, CAT, CAV1, CAVIN1, CCDC47, CCT3, CCT4, CCT6A, CCT7, CCT8, CD109, CD151, CD2BP2, CD44, CD59, CDC73, CDK4, CDK5, CES1, CFDP1, CIAO1, CIRBP, CISD2, CKAP4, CKAP5, CLASP1, CLIC1, CLIC4, CLPTM1L, CLTC, CMPK1, CNBP, CNN3, CNOT1, CNP, CNPY2, COL11A1, COLGALT1, COMT, COPA, COPB1, COPB2, COPE, COPS2, COPS4, COPS8, COTL1, CPNE1, CPSF6, CPSF7, CPT1A, CRIP2, CRTAP, CRYZ, CS, CSE1L, CSNK2A2, CSNK2B, CSPG4, CSRP2, CTDP1, CTNNA1, CTNNB1, CTPS1, CTR9, CYB5R1, CYB5R3, CYC1, CYCS, DAD1, DAP3, DARS1, DCD, DDB1, DDOST, DDX1, DDX17, DDX42, DDX46, DDX6, DHCR7, DHX15, DHX30, DHX36, DHX9, DLD, DNAJA1, DNAJA2, DNAJB1, DNAJB11, DNAJB6, DNM1L, DPM1, DPM3, DPYSL2, DRAP1, DRG1, DTYMK, DUT, DYNC1H1, DYNC1I2, DYNC1LI2, ECH1, ECHS1, EEF1D, EEF1G, EEF2, EHD1, EHD2, EHD3, EHD4, EIF2A, EIF2AK2, EIF2B3, EIF2S1, EIF2S2, EIF3D, EIF3E, EIF3F, EIF3G, EIF3I, EIF3K, EIF3L, EIF3M, EIF4A1, EIF4B, EIF4E, EIF5, EIF5B, EIF6, ELAVL1, ELOB, ELOC, EMC1, EMC2, EMD, EMILIN1, ENO1, EPHX1, EPRS1, ERGIC1, ERH, ERO1A, ERP44, ESD, ETF1, ETFA, ETFB, EWSR1, EXOSC6, FABP7, FAF2, FAM120A, FARSB, FASN, FAU, FDPS, FEN1, FH, FHOD1, FKBP15, FKBP1A, FKBP2, FKBP3, FKBP4, FLG2, FSCN1, FUBP1, FUNDC2, FXR1, FXR2, G3BP2, G6PD, GALE, GALNT2, GANAB, GART, GATD3, GBA1, GBE1, GCLM, GDAP1, GDI1, GDI2, GET3, GFPT1, GGH, GLRX3, GMPPA, GMPPB, GMPS, GNAI3, GNB2, GNE, GNG12, GOT2, GPD2, GPI, GPNMB, GPS1, GPX1, GRPEL1, GSN, GSTP1, GTF2F1, GTF2F2, H1-10, H1-5, HACD3, HADH, HADHA, HADHB, HAT1, HBS1L, HDGF, HDHD5, HDLBP, HEXB, HIBADH, HIF1A, HINT1, HK1, HLA-DPA1, HLA-DRB1, HM13, HMGB2, HNMT, HNRNPA0, HNRNPAB, HNRNPL, HNRNPM, HPRT1, HRNR, HSD17B10, HSD17B12, HSD17B4, HSP90AB1, HSPD1, HSPH1, HTATSF1, HTRA1, HYOU1, IARS2, IDH2, IDH3A, IDH3B, IGF2BP2, IGF2BP3, ILF2, ILF3, IMPA1, IMPDH2, INPP5F, INPPL1, IPO4, IPO7, IPO8, IPO9, ITGA3, ITGAV, ITGB1, ITPA, IVD, IWS1, JUP, KARS1, KATNAL2, KHDRBS1, KHSRP, KPNA2, KPNB1, KRT1, KTN1, LAMC1, LAMP1, LAMP2, LARP1, LARP4, LARS1, LASP1, LBR, LDHB, LEMD3, LEO1, LGALS1, LGALS3BP, LIMS1, LIPA, LMAN1, LMAN2, LMCD1, LMNA, LOXL3, LPO, LPP, LRPPRC, LRRC47, LRRC59, LSM4, LTV1, LUC7L2, LYPLA2, LYPLAL1, M6PR, MACROD1, MAGED2, MANF, MAP2K3, MAP4, MAPK1, MAPRE1, MARCKSL1, MAT2A, MCM2, MCM4, MCM5, MCM6, MCM7, MDH2, ME2, MICAL3, MIF, MLEC, MRPL13, MRPL15, MRPL16, MRPL23, MRPL37, MRPL38, MRPL49, MRPL53, MRPS18B, MRPS22, MRPS23, MRPS27, MRPS34, MRPS35, MRPS9, MTAP, MTCH2, MTDH, MTHFD1, MVP, MYDGF, MYH10, MYH14, MYH9, MYL6, MYO1C, MYOF, NAGK, NAP1L1, NAP1L4, NAPA, NARS1, NASP, NAXE, NCAPD2, NCAPG, NCAPH, NCBP1, NCEH1, NCLN, NDUFA10, NDUFA13, NDUFB10, NDUFS1, NDUFS7, NDUFS8, NDUFV1, NDUFV2, NELFB, NFATC2, NFS1, NIPSNAP1, NME1, NNT, NONO, NOP58, NOSIP, NPEPPS, NPLOC4, NPM1, NQO1, NSF, NSFL1C, NSUN2, NUCB1, NUCLEOLIN, NUDT1, NUDT21, NUDT5, NUFIP2, NUP93, NUTF2, OAS3, OAT, OSBPL10, OXSR1, P3H3, P4HB, PA2G4, PABPC1, PABPC4, PABPN1, PACSIN2, PAF1, PAFAH1B3, PAICS, PAPSS2, PARP1, PC, PCBP1, PCBP2, PCK2, PCMT1, PCNA, PDCD6, PDE1C, PDHB, PDIA3, PDIA6, PDLIM4, PDLIM5, PEG10, PFKM, PFKP, PFN1, PFN2, PGD, PGLS, PGM1, PGRMC1, PHAX, PHB2, PHF5A, PIGK, PIGT, PLAA, PLD3, PLEC, PLIN3, PLOD1, PLS3, PMM2, PODXL, POFUT1, POLD1, POLD2, PON2, PPAT, PPFIA1, PPID, PPM1G, PPME1, PPP1CA, PPP6R2, PRCP, PRDX1, PRDX3, PRKACB, PRKCD, PRKCSH, PRKDC, PRKRA, PRNP, PROCR, PRPF19, PRRC1, PRRC2A, PRRC2C, PSAT1, PSMA2, PSMA3, PSMA4, PSMA5, PSMA6, PSMB1, PSMB2, PSMB3, PSMB4, PSMB5, PSMB6, PSMB7, PSMC1, PSMC2, PSMC3, PSMC4, PSMC5, PSMD1, PSMD11, PSMD12, PSMD13, PSMD3, PSMD4, PSMD6, PSMD7, PSME1, PSME2, PSMF1, PTBP1, PTCD3, PTGES3, PTGFRN, PTPA, PTPN1, PTPN14, PTPRA, PTRH2, PURA, PURB, PXN, PYGB, PYGL, RAB10, RAB14, RAB1A, RAB21, RAB3GAP2, RAB5C, RAB7A, RACK1, RALA, RAN, RANBP1, RARS1, RBL1, RBM26, RBM3, RCC2, RCN2, RCN3, RDH11, RECQL, RETSAT, RFC2, RFC5, RHEB, RHOT1, RIC8A, RIN1, RNH1, RNMT, RNPEP, RO60, ROBO1, ROCK2, RPA1, RPAP3, RPL10, RPL10A, RPL11, RPL12, RPL13, RPL14, RPL15, RPL18, RPL18A, RPL19, RPL21, RPL22, RPL23, RPL23A, RPL27, RPL28, RPL29, RPL30, RPL31, RPL32, RPL34, RPL35, RPL36, RPL38, RPL4, RPL5, RPL6, RPL7, RPL7A, RPL8, RPL9, RPLP1, RPLP2, RPN1, RPN2, RPRD1B, RPS11, RPS12, RPS13, RPS14, RPS15, RPS16, RPS17, RPS18, RPS19, RPS2, RPS20, RPS21, RPS23, RPS24, RPS25, RPS27, RPS28, RPS29, RPS3, RPS3A, RPS4X, RPS5, RPS6, RPS7, RPS8, RPS9, RRBP1, RSPH1, RTCA, RTCB, RTF1, RTN3, RTN4, RTRAF, RUVBL1, RUVBL2, S100A10, S100A16, S100A6, S100B, S100P, SACK1F, SACM1L, SAMHD1, SAP30BP, SAR1A, SART1, SART3, SBDS, SBF1, SCAMP3, SCARB2, SCCPDH, SCRN1, SCYL1, SDCBP, SDHA, SEC13, SEC16A, SEC22B, SEC61A1, SEC61B, SEC63, SERPINA3, SERPINE2, SERPINH1, SF1, SF3A1, SF3A3, SF3B1, SF3B3, SF3B4, SF3B6, SFN, SFPQ, SFXN1, SFXN3, SH3KBP1, SKIC8, SKP1, SLC12A2, SLC1A4, SLC1A5, SLC25A1, SLC25A10, SLC25A11, SLC25A12, SLC25A13, SLC25A3, SLC25A4, SLC25A5, SLC25A6, SLC2A1, SLC3A2, SLC7A5, SLIRP, SMARCAD1, SMC4, SND1, SNRNP200, SNRPA1, SNRPB2, SNRPC, SNRPD1, SNRPD2, SNRPD3, SNRPE, SNX1, SNX3, SNX5, SOX10, SPARC, SPCS2, SPCS3, SPR, SPTBN1, SPTY2D1, SRI, SRM, SRP14, SRP54, SRP68, SRPRB, SRRT, SRSF1, SRSF7, SRSF9, SRXN1, SSB, SSBP1, SSR1, SSR3, SSR4, SSRP1, STAT1, STAU1, STK39, STMN1, STMN2, STOML2, STRAP, STT3B, SUGT1, SUPT16H, SUPT4H1, SUPT5H, SUPT6H, SURF4, SV2A, SYNCRIP, TAGLN2, TALDO1, TARS1, TBCA, TBCB, TBCD, TCAF1, TCP1, TENM2, TFRC, THRAP3, TIAL1, TIMM50, TJP2, TK1, TLN1, TMA16, TMCO1, TMED10, TMED9, TMEM109, TMX1, TMX4, TNPO1, TNPO3, TOMM40, TOP2A, TOR1AIP1, TPP1, TPT1, TRIM23, TRIM25, TRIM28, TRIM3, TRIM32, TRIP13, TSFM, TSLIG3A, TSLIG3B, TSN, TSR1, TTLL12, TUBA1A, TUBA1B, TUBA1C, TUBA4A, TUBAL3, TUBB2A, TUBB3, TUBB4A, TUBB6, TUBB8, TUFM, TWF2, TXN, TXNDC12, TXNDC17, TXNRD1, U2AF1, U2AF2, U2SURP, UAP1, UBA2, UBAP2L, UBE2I, UBE2L3, UBE2M, UCHL5, UGGT1, UGP2, UMPS, UNC45A, UPF1, UPP1, UQCRC1, UQCRC2, UQCRQ, USP10, USP14, USP5, USP7, USP9X, VARS1, VASP, VBP1, VDAC1, VDAC2, VDAC3, VPS45, VTN, WARS1, WASHC5, WBP11, WDHD1, WRNIP1, XPNPEP1, XPO1, XPO5, XPOT, XRCC5, XRCC6, XRN2, YBX1, YKT6, YTHDF2, YWHAG, YWHAH, YWHAQ, YWHAZ, ZC3H4, ZC3HAV1, ZNF428, ZNF622, ZNRD2, ZRANB2
